Gene lists read by software from the paper's tables and supplementary files (Rummagene). Names were converted to human gene symbols, whatever the organism studied; row order is not kept.

Genes (22): CABLES1, CABYR, CDH2, CHST9, CTNND2, DLX6, EGFR, FGFR2, FKBP10, HLA-DRB4, HOXA9, KRT80, MSC, NKX2-1, NR2E1, PACS1, PAGE1, PRDM6, PTGER1, RUNX1, SDAD1, SLC25A27
Column: cam40004-0090-sd3.xls-Sheet1-Unnamed_2
Caption: toward with distributed for high to low values according to the priority's number (Fig.1C, **Table S2**)

Paper: PMC4312122
